Source: Rummagene, which extracts columns of genes from supplementary tables. Genes are given as human symbols even where the study used another organism, and not in the table's order.

Genes (15): OTUD1, OTUB1, UCHL1, USP15, USP7, STAMBP, USP8, USP10, USP16, USP28, UCHL3, USP37, ATXN3, USP25, USP21
Column: biomolecules-12-00703.nxml--Unnamed_1
Caption: USP [74,103,117,120,121,122], UCH [123,124], OTU [103,117], JAMM [52,103], and MJD [117] families are known (**Table 2**)  UbVs and their cognate human DUB targets. Studies identify multiple UbVs during the initial screening and optimization. For simplicity, this table summarizes only a subset of the matured DUB bindersTargetUSP2aUSP7USP8USP10USP15USP16USP21USP25USP28USP37UCHL1UCHL3STAMBPBRISCOTUB1OTUD1ATXN3

Paper: PMC9139131
